Paper: PMC4051212
Source: Rummagene, which extracts columns of genes from supplementary tables. Genes are given as human symbols even where the study used another organism, and not in the table's order.

Column: leu2013362x1.xls-DNAm_nenm_p005_lfc0_2_csv-gene_name
Caption: Click here for additional data file
Genes (144): AACS, ABCA3, ACTB, AGTPBP1, AHRR, ALDH2, ANKS1A, AP2A2, ARHGEF10, ASCC2, ATP11B, B3GALT4, BCL2, BORCS5, BRSK2, BTBD2, C1orf159, C5AR2, C6orf132, CALR, CAVIN2, CCDC116, CCDC57, CHRNA6, CHST12, CUX2, CYFIP1, D2HGDH, DEAF1, DHRS3, DIP2C, DOK1, EBF3, EHMT1, EP400, EXOC3, FARS2, FBXL18, FNBP1, FNDC11, GATA2, GNA12, GNG7, GOLGA3, GPR65, GRK2, HCN2, HDAC1, HDAC4, HECA, HK2, HLCS, HOXA7, HOXA9, HOXB3, IFNGR2, IRAK2, ITPKB, KBTBD11, KCNA7, KCNH4, KIAA0513, KIF26B, KLF16, KLHL21, LAMA5, LAMP1, LINGO3, LMF1, LOXL3, LPAR5, LPCAT1, LRMDA, LRPAP1, MEGF6, MEST, MFSD2B, MICAL2, MPO, MROH6, MRTFA, MYH10, MYL5, NAV1, NRROS, PATL2, PCMT1, PFKP, PIEZO1, PITPNM2, PLXNC1, PPP1R15A, PRKAG2, PRKRIP1, PRPF8, PTGFRN, RAB11FIP3, RAI1, RCAN3, REN, RGL1, RNF166, RNF220, RPS6KA2, SCIMP, SCPEP1, SDCCAG8, SHANK1, SKAP2, SKIDA1, SLC43A2, SLC51A, SLC9A3, SMYD4, SPIDR, SSUH2, ST18, ST6GALNAC2, STMN3, STX7, SUSD3, SYNJ2, TLE1, TM4SF19, TMEM131, TNF, TNXB, TRA2B, TSC22D4, TTLL4, UBR4, USP36, VILL, VSTM1, WDR37, WDR86, YWHAG, ZBTB12, ZBTB46, ZC3H18, ZNF19, ZNF425, ZNF516, ZSCAN25
